Source: Rummagene, which extracts columns of genes from supplementary tables. Genes are given as human symbols even where the study used another organism, and not in the table's order.

Genes (882): MYO9A, RHOA, NUP214, DNMBP, DPYSL4, VCP, RAB11FIP2, RAPGEF6, PHGDH, TMX1, SCRIB, LYPLA2, SLC25A13, KIF7, CHCHD3, RABL6, DDX5, PTPN1, STX5, WNK1, XPO1, VAMP3, MTMR6, COXFA4, HSPA8, EPB41L5, HK2, DHX15, ACBD3, H1-2, GTF3C1, TOMM70, PEX1, ARHGAP17, RPS27A, UBAP2L, RPL36AL, H3C1, UACA, NOP9, ZC3HAV1, SNX2, ARCN1, TEX264, MRTFB, DENND4A, MRPS12, SH3PXD2B, RPS18, RRP1B, PDZD8, SSRP1, USP15, ELP4, MYO5A, ERCC6L, PKN3, RIF1, EBNA1BP2, CSDE1, PRDX6, HCFC1, ARHGEF1, MAGED1, SLC6A9, RPL7A, LETM1, RPL36A, PLEKHF1, POLR2A, RAB6A, ZC3H11A, GNL2, MRE11, TJP2, YEATS2, CCT2, HSPA4, EFHD2, NUDC, KIDINS220, RUFY1, MTMR1, LPCAT1, NDUFA8, NDC1, RPL10, TBC1D10B, SLC39A10, TOMM22, INPPL1, TUBA1A, LNPEP, HSP90AB1, NUCLEOLIN, DDX24, PI4KA, TMEM135, MAP4K4, MCM5, AP3D1, RBFA, PDCL, SEC62, PEX14, USP10, KTN1, SAR1B, VANGL2, AGTPBP1, ROCK1, EEFSEC, LRPPRC, GNL3, TTF1, RAB3D, CKAP4, PCNT, MICU2, RPS11, TMF1, SLC25A1, SLC7A5, ST13, TMEM87A, OLA1, SCFD1, TAGLN2, HSPH1, C9orf72, PALD1, SLK, PPIB, RPS29, EIF4H, MACF1, NSDHL, MYO1E, STT3B, RPL13, UBIAD1, PNPLA6, PCBP1, GTPBP4, RPL11, RPLP0, SGO2, RANBP2, CKB, RAB3GAP2, PRKCD, CYB5R1, PIP5K1A, OAT, ROCK2, NSFL1C, SLC25A3, CDC42BPA, SART1, RPS24, AASDHPPT, RPL35, PDLIM1, PAICS, RPL21, RPS15A, LRRC59, UPF3B, NASP, HSPA6, RPS12, BICD2, PPFIBP1, STBD1, WDR3, CIT, CLINT1, TUBA1B, PABPC1, JPH1, ACAT1, KNL1, TSR1, PRXL2A, ABR, EXD2, PTPN23, MCM4, GTF2H1, GTF2H2C, IARS1, MTARC1, PKM, ARFGAP3, CSNK1E, RSBN1L, ARHGEF18, PLEKHA5, RPS19, RANGAP1, SLC4A7, LBR, RRP12, CSE1L, NKAP, NEK4, HSD17B12, RPS26, OSBPL11, GPAT4, EHBP1, SUGT1, SRP72, MYO10, ARHGAP10, FASN, SSR1, STAU1, MYCBP2, XPO5, RPS20, RHEB, CCT3, TOX4, SCAMP1, GPATCH4, CAPZB, ANKLE2, RPL23, PRPF40A, MTR, SLC38A2, RPL4, NOC3L, COPG2, NAP1L4, SMC1A, PRPF8, ARHGEF2, GCFC2, ZBTB33, ARHGEF11, MPRIP, NRDE2, RASAL2, LONP1, SLC6A8, GPATCH8, OSBPL3, RPL17, USP5, DPM1, GCC1, RTKN, SFPQ, PRDX2, SPDL1, NOP56, DYNC2I1, HM13, RPN1, GAPVD1, RPS17, PTPN13, IPO9, SLC25A46, SMG7, EIF4B, RPS5, CCDC88A, CCDC59, CHML, RPS25, RAB8A, PRDX1, MACO1, DIMT1, GTF2I, JAK1, RAF1, MTX2, SEC61B, PREB, NISCH, MYH9, ITGB1, TCOF1, TMPO, GORASP2, MTDH, HK1, PCMT1, NUMBL, GOLGB1, TUBB4B, RIPOR1, WWOX, RPS3, TMEM33, NME2, MDN1, SYNE2, ZCCHC17, SPCS2, USP14, PKN2, ARHGEF12, EEF2, TMCC3, FAF2, PCNA, GGT7, PCBP2, RARS1, LARS1, UBXN4, VPS13C, PDCD5, WARS1, GPAM, CKAP5, NUP88, PRP4K, PAK4, DDX20, NOPCHAP1, VPS13D, CBL, BRAP, PKN1, VPS13A, RANBP1, TBC1D15, BOP1, CORO7, MCAM, VAPB, H1-4, GCC2, PEX11B, LYAR, STAT1, SMAP1, EXOC4, PDXDC1, MAGED2, RAB3GAP1, KPNA2, STK38, SMC2, DLGAP5, CORO1B, C1orf35, HMOX2, USP30, RPL36, NDE1, STRAP, EXOC6, RPL38, LARP4, ADAMTS1, POLD3, SNAP29, ZC3H7A, PLD6, TAB2, RPS23, TOR1AIP1, SMAP2, GOLGA3, GART, HEATR3, PHLDB2, RBSN, SDAD1, DDX3X, MAP4, VANGL1, EIF5A, ZNF598, TSC1, TOMM20, WDR44, ITGB6, STMN1, TTC1, RPL26L1, IPO7, AUP1, RAB11FIP5, RABGAP1, TIMM50, TOP1, IQGAP2, LRRC57, SPAG5, PLA2G4A, DBNL, PRDX3, MCCC1, DNA2, PBXIP1, OSBPL6, SLC30A1, PRKDC, RTN4, DHRS7, EIF3C, SH3D19, FRG1, TMA16, ARHGAP23, LDHB, EPRS1, RAP1GDS1, RRP1, TANC2, DCD, CEPT1, VAPA, MED1, SCML2, RPAP3, PHF8, TRIP11, ITSN2, NOP16, RNASEL, PLS1, TACC1, NOM1, PHF6, KIF14, PAPOLA, GNL3L, LIN54, ZYX, RICTOR, TNRC6B, LSG1, CYB5B, RPL29, TLN2, PDIA3, TRIM9, SNRNP200, TXNL1, IFIT5, RAN, RPS13, MYO6, RAI14, TTC28, TCERG1, RALBP1, SLC6A15, DYNC1H1, COPG1, MARCKSL1, RALGAPA1, RPL22, PGRMC1, EMSY, RAB11B, DAB2IP, MIGA1, RPS3A, TUBB, TIPRL, PRRC2C, LTN1, UBE2M, VAMP7, STIM1, PEX3, CYFIP2, RPL34, STMN2, VCL, DHCR7, FANCD2, CCT6A, RANBP3, KSR1, MSH6, RPL3, TMCO1, WFS1, CHMP2B, CAD, NTPCR, USP7, CDK12, PCK2, FLNA, SLC16A1, PFN1, JUN, STX18, EIF5, ARHGAP35, SNAP23, SNX4, PRSS3, RPS27L, MTFR1, NHLRC2, HNRNPA1, PPP1CC, PIK3C2A, NAV1, ZFYVE16, IQGAP1, LDHA, YTHDC2, HSPA5, MTARC2, CCT8, TPD52L2, RAB1A, VRK2, PGAM5, GOLGA2, PYGL, IRAK1, DIS3, ZMYM1, SLITRK5, DDX18, RBMX2, UNC5B, TRIM28, NOL9, RAB29, RPL14, FAM114A2, TANC1, RPL8, RPS7, CNN2, DDX54, VAMP2, MIEF1, ALDH18A1, CD2AP, MFF, TEX2, RPS4X, TPR, IGF2BP1, NPM1, SRRM1, SRPRB, NACA, NOTCH2, H1-0, COPB1, NPLOC4, PICALM, ESF1, RAB43, SLC7A1, TBC1D2B, PTDSS1, UPF2, UTRN, DDX52, ZNF281, DDX17, USP32, RHOT2, SURF6, EIF4G1, H1-10, SLC38A1, RAP2C, SLIT2, RPS27, METTL13, N4BP1, SON, NUMA1, UBE2O, SCYL1, PLS3, PDLIM7, KNOP1, RPL24, SPICE1, GEMIN5, TFIP11, IMMT, SNAP47, UBE4A, SH3GL1, OCIAD1, SEC61A1, TMEM9, RSBN1, RPL27, UBA1, ARHGAP1, GAPDH, CDKAL1, FARSA, HNRNPD, EIF4G3, H2AC14, RPL19, SLC25A11, RHOT1, CIAPIN1, FKBP4, EXOC5, UBE2J1, DVL1, PARP1, DDX41, KIF11, NET1, RBM39, RPS6, NUP153, NECTIN2, EIF4G2, NUMB, CCDC43, SCYL2, SLC5A3, NAT10, KIF5B, STK39, SEC22B, RACK1, RPS8, HAUS6, NCOR1, GPRASP2, HDLBP, IARS2, STIP1, SLC1A3, GOLGA5, TP53I11, USP9X, TBL2, SEPTIN9, DNM1L, TAOK1, PDLIM5, RPL28, CHERP, GEMIN4, IGF2R, VCPIP1, SLC12A2, H1-5, PES1, SERBP1, NUCKS1, VBP1, OSBPL8, ARL6IP5, PRKAR2A, VPS13B, SMCR8, HBS1L, SRPRA, PCCA, PHACTR4, RPL37A, C17orf75, VKORC1L1, RAB7A, TMEM214, UTP20, XPOT, RAB5A, MAP7D3, MICU1, ENO1, EXOC1, RTKN2, SEC16A, DRG1, MAVS, CLCC1, POLR2B, SEC23IP, VDAC3, HSPA9, SLC12A7, FLNC, NME1, CLMN, MAP1B, GOLGA4, SRRM2, HNRNPA2B1, SNX1, SCAF1, SMN1, LMAN1, SF1, RPL18, GPAT3, RBM25, MARCKS, VEZT, RAB21, MON2, DOCK7, PPIG, AKAP13, SYAP1, ARHGAP32, EXOC2, ELAC2, SPAG9, TDRKH, GIGYF2, DIAPH2, THOC2, SND1, SBF1, MMGT1, MXRA7, STEEP1, OCRL, NCAPH, HSPA4L, NONO, RAB10, FAM171B, RAB11FIP1, PC, PRPF6, MTX3, PGRMC2, RAPH1, SPART, RPL31, FAM91A1, ARHGAP31, PSMD4, PDAP1, ABCC5, VMA12, CALD1, MCL1, TCP1, SLC19A1, CD99, SCAMP3, HELLS, TECR, PPFIA1, PRPS1, TIMMDC1, TLN1, RPS2, RABL3, SEC63, SMC4, FLNB, FHL1, PEX19, LRRC40, MCM3, XRN1, OSBPL9, IRS4, DYNC2I2, PSMD1, WDR6, NOP58, IQSEC1, SYNJ1, CTPS1, SFSWAP, VDAC2, RPS9, HGS, HNRNPK, EPS15L1, YKT6, NEK9, SYNE1, MYBBP1A, DIAPH1, PDLIM4, TYK2, SRP68, ARHGAP5, RCC2, ARHGAP21, CANX, TTK, AARS1, HSPA1B, REPS1, LRRFIP1, USO1, PRKD3, PPIA, FKBP8, SAP30BP, SMPD4, ERC1, LEMD3, PCNP, CCDC47, SNRPE, UFL1, TMEM109, SF3B1, UBAP2, PEX13, FTSJ3, WDR77, RAPGEF2, WDR41, CISD2, RNF213, LRBA, POR, MIA3, CRKL, IGBP1, ARHGAP29, SLC26A6, RPL32, KPNB1, SNX9, LUC7L2, DSG2, TBR1, NUP155, EMD, RRBP1, NAP1L1, DGKE, KEAP1, YTHDF2, RPS16, RPS14, RIOK1, C19orf53, EIF4A1, SEPTIN7, TAOK2, OGT, NCK1, RPL27A, ESYT2, TFRC, ANLN, SGPL1, RAD50, DIAPH3, ETFA, FERMT2, BCR, CTTN, TBC1D4, GMIP, MYO9B, RPL23A, SEMA4C, EI24, UNC45A, WIPI2, TTC3, G3BP1, FAU, LARP1, RUVBL1, RPL26, TANGO6, IQGAP3, MRPL34
Column: elife-45916-supp4.xlsx-RhoA_QL-Gene_NAME

Genes (1098): BAX, SH3D19, OSBPL6, CDC42BPB, PPP6R3, BRCA2, MCCC1, ARL6IP4, PFN1, AKAP12, RRP12, SNAP23, STIP1, LBR, OGA, TMEM33, RNF214, AAK1, SRPRB, PPP1R12A, TXNL1, PDIA6, PRKDC, KIDINS220, HNRNPH1, MYCBP2, GNL2, ATP5F1A, RPL19, EZR, RAB21, STX18, PKN2, TFCP2, ARFGAP1, MDH2, STBD1, SEC22B, OSBPL8, UBAP2, AKAP17A, DCD, MAVS, RAB7A, DDX52, NOC3L, DLGAP5, PLEKHA1, CDK5, WASHC2A, NOP58, HSPA4, ABCF2, TMEM214, SLC16A1, CIAPIN1, RPS27L, FKBP8, MAGED1, NRDE2, PDLIM1, RAN, SCAMP1, ABCC5, HSP90AA1, DSG2, CD2AP, TMPO, AP3D1, PLEKHF1, SNRNP200, HSPA8, AHNAK2, DAXX, HMOX2, ANKS1A, CD99, NUDCD3, PRR11, ARHGAP5, FAU, RPL10, SND1, AKAP13, COPA, CAD, MTARC1, EPB41L3, IPO7, BAG3, POR, NONO, TMEM87A, TMEM109, KIAA0319L, MTR, CLMN, ANKHD1, PEAK1, HSPA4L, PHLDB2, TBC1D4, CACHD1, TOP1, GCC2, PPIG, RANBP1, ARGLU1, PRDX2, ITGB1, VCL, RBSN, REPS1, NAP1L4, MCM3, CDK5RAP2, TEX2, ESYT1, TBC1D10B, MICAL3, SCFD1, HUWE1, CNP, SF1, DIMT1, WNK1, RPL23, TOMM20, IDH2, PPFIA1, DTWD2, RPL36, PHGDH, ALMS1, FMNL3, CCT3, PIK3R4, RANBP2, RAB6A, SLITRK5, KTN1, EIF4B, ACTG1, ATP5F1B, RPL26L1, RAP2C, LARP4, UTRN, RPS18, SGPL1, DNM1L, ARCN1, POLA1, UBE4A, AGAP1, AKAP1, UPF1, PKM, WARS1, MAP7D3, TPR, HNRNPK, TTC1, USO1, ESYT2, FTSJ3, NECTIN2, PRPF6, RPL3, VANGL1, MTDH, RHOA, USP5, OSBPL3, SLC6A15, CYB5B, ARF4, STAT1, PARP1, OCRL, PHF8, PCNT, TMEM9, LARP4B, VPS13A, EXOC2, MIGA1, ELP1, SLC25A46, ZC3H11A, XRN1, CDK5RAP3, RBM39, ERAL1, ZFYVE16, CTPS1, ACBD5, POLD3, METTL13, AP2B1, SLC6A8, ELAC2, PRSS3, H1-10, NCAPG, ATPAF1, SEC24A, CHD6, PRPS1, IPO5, TUBB4B, RPL4, BNIP3, HELZ, EPRS1, RPS10, ROCK1, TTC3, GTF3C1, RPL29, N4BP1, CEP350, PASK, RPS5, ALDH1B1, TSC1, LIN54, FUNDC2, TMEM135, SLK, STAT3, HEATR3, SALL2, MICU1, EFHD2, TTF1, ERC1, CKAP4, SLC25A6, WDR41, RARS1, TIMMDC1, AGAP3, IARS1, PTPN1, RPL24, LRTM3, PCBP2, ATP2B1, FAM91A1, PI4KA, CCDC88A, CLCC1, MCL1, SYAP1, RPL37, SCRIB, DIAPH3, CAMLG, NFXL1, LETM1, TMA16, DDX24, ANK2, TAOK2, DDRGK1, LRRC59, EIF5, CDK12, SNAP29, SYNE2, GARRE1, STX5, UNC5B, EEF2, H3C1, CCT8, RPL27, COPB1, MYO9B, SLC4A7, CA2, MDN1, KIF14, RPS7, EEFSEC, TMCC3, MYO1E, MRE11, GGA3, SUCLG1, CC2D1A, PEX11B, BSDC1, SMC4, DVL3, NOP16, RPS3A, POLR3A, RAB43, IGBP1, KPNB1, EPHA2, PDCL, ARHGAP35, DZIP3, ARL6IP5, SF3B3, DVL2, RBM25, TACC1, CNN3, CPSF3, LNPEP, RPS24, VRK2, RAP1GDS1, DDX10, DHX15, KDM3A, NISCH, SGO2, SF3B1, DSG1, YKT6, RABGAP1, SCAMP3, STEEP1, PSMD4, RRBP1, TMEM131, ARFGAP3, ARFIP1, MACF1, CCT6A, FAF2, PICALM, SRRM1, NBAS, CWF19L2, USP30, SEPTIN9, EIF4G1, ZC3HAV1, MTMR1, SART1, RPS9, WDR6, USP7, STAU1, GTPBP4, LPCAT1, GPAM, MTX2, NFRKB, STIM1, NF2, ARHGAP21, RPL22, EPS15L1, ANXA2, NPLOC4, MLLT10, CLINT1, RPS4X, PRDM10, KDM3B, POLD1, EPS15, PDHB, LRRC40, CHERP, CCT4, DHCR7, RPL31, EIF4H, PEX13, JMJD1C, STUB1, PRDX1, HSPA9, RAB10, CKAP5, H2AC14, RAB29, MAP1B, MTARC2, TUBB, CYFIP2, ST13, FLNA, MTHFD1L, TUBA1B, VMA12, RPL13, ELP4, XPOT, MARCKSL1, ZYX, MIA3, DDHD2, IFNGR1, BCAP31, AGTPBP1, CORO1B, EIF3C, NUP153, MRTFB, UACA, TIPRL, CEP78, MYO5A, UBE2M, NCAPD3, HK1, NCDN, SEMA4C, WDR3, TMX1, EMC8, SLC30A1, GCN1, EIF5B, LYPLA2, CEP192, C17orf75, RPS13, H1-0, NAP1L1, PTPMT1, GNL3, TLN1, MTFR1, ACACB, HLCS, PRRC2C, EIF5A, HBS1L, PHF6, XIAP, CEPT1, GPAT3, HSPA6, SEC16A, UNC13B, RPL8, GAB1, WDR77, SLC12A7, SSR1, NUP214, HNRNPD, PRC1, SRP9, MYH9, PIK3R2, OSBPL9, TAOK1, SERBP1, RPS26, TBR1, UFL1, GOLGA3, BRAP, EXOC1, PEX1, SNX9, DDX17, AHCTF1, IGF2BP1, CIP2A, DHX29, IQGAP1, TTC28, LRRFIP1, SCAF1, FANCD2, SMARCA4, NSA2, DDX18, ACACA, TTF2, SLC25A5, PTPN13, PDXDC1, HNRNPU, RPS15A, SLC6A9, OLA1, SEC23IP, GAK, LARP1, ITGB6, BBX, OAT, LMAN1, NSDHL, TCOF1, FRG1, RTN4, CISD1, DSC2, FHL1, JAK1, VPS13C, HSPD1, WFS1, EMD, RALGAPA1, HSD17B12, FNDC3A, EIF3G, RAD50, CDC37, HSPH1, RPAP3, TAB2, MYO6, PDZD8, NUMA1, DRG1, MCAM, EBNA1BP2, SCYL2, BOP1, UBAP2L, UBXN4, RAF1, PGRMC1, RPS17, CCDC47, UBA1, EEF1G, UNC45A, DIAPH2, PLD6, SPAG5, ASCC2, RPS3, SNX1, GOLGA2, FARSA, DIS3, SPCS2, RAB3GAP2, SPDL1, RPL6, NUCKS1, SRPRA, VAPB, PRKCD, RPS16, EXOC3, CFAP36, OGT, GRK2, U2SURP, HSPA1B, ABCD3, FAM171B, RPS8, STMN2, SNRPE, ANKRD50, SON, LRBA, LRRC57, C2CD5, H1-4, PDLIM5, ADD3, RPS29, BCL2L13, CDC42BPA, NSFL1C, PAPOLA, TIMM50, ARHGEF12, FLNB, CENPE, NUP88, MTMR3, PCNP, PPIA, VCPIP1, PRDX3, TDRKH, RICTOR, VCP, SMC2, USP9X, NIFK, RASAL2, GAPVD1, ROCK2, SLC33A1, FANCI, MYO10, LAS1L, DDX41, AIFM1, C9orf72, ARHGAP23, ETFA, CALD1, DNA2, GPRIN1, NEK9, PRKD3, VKORC1L1, MSH6, PRXL2A, TOR1AIP1, EPHA3, GPATCH4, TNRC6B, KIAA1671, LDHA, GTF2I, ZNF318, IQSEC1, BCAS3, EEF1B2, TRIP11, POLR2B, ZBTB33, VAMP3, IRS4, ARF1, ARHGEF2, SLC12A2, TMF1, THOC2, TBC1D15, ZCCHC17, DENND4A, ATP1A1, CRYBG3, CKB, TUBA1A, AVL9, PIH1D1, ENO1, MTCH1, AGK, ARMC10, RPS11, KIF11, PAK4, NUDC, RSBN1L, NME2, TBL2, TARS2, GGT7, AHNAK, OBI1, VDAC2, BPTF, ATAD3A, RRP1B, EXOC4, RPS27, PALD1, CYP51A1, SEC63, RANGAP1, ATG2B, PLEKHA5, YWHAQ, PCNA, SMCR8, ECD, KPNA2, DHX16, CHMP4B, ZMYM1, NUFIP1, MED1, STK38, ATXN2L, HECTD1, AMOT, YTHDC2, ELOA, DNAJC1, IGF2R, ANKRD26, SRP68, CPNE8, G3BP1, NCK1, RPL36AL, LONP1, SBF1, SPART, PCK2, CPD, CCDC43, VBP1, DOCK7, NDC1, RAI14, NDE1, GPAT4, TUFM, MARCKS, AKAP9, EIF2B4, PTK2, VPS13B, CHMP7, ARHGEF10, NKAPD1, NACA, RAB3GAP1, PEX14, RPS2, GTF2H1, EIF4G3, HAUS6, DDX3X, PDIA3, SRRM2, NASP, NAV1, MTX3, AFG3L2, SMAP1, SLC1A5, LSG1, KIF1C, VPS54, TFRC, LYAR, ARHGEF18, MIEF1, SUGT1, SMG7, EPB41L2, NHLRC2, SSRP1, RPL18, IARS2, MCM4, ARPIN, UPF3B, MFF, LRPPRC, RPL36A, DDX46, MYBBP1A, EI24, TOM1, RPAP2, NOP56, RNF213, CTNND1, HACD3, SPOUT1, SLC25A1, SLC19A1, GBA2, CHD8, CPT1A, RPS27A, RPS14, NOM1, HDAC5, PPP1CC, TRIM28, DLG1, AMER1, GOLGA4, RPL21, COXFA4, TTK, EIF4ENIF1, TRIM9, KIF5B, EXD2, CYLD, RBFA, UBE2O, AP3B1, NCOR1, YWHAE, GOLGA5, SDAD1, ADAMTS1, EMSY, ZNF598, JPH1, EGLN1, DNAJC16, NAA50, TCP1, TMEM131L, IRAK1, RAB8A, RPL34, DGKE, RPL11, YARS1, CEP55, RPL32, DPM1, ATP5MF, EIF2AK3, GPRASP2, PAICS, STMN1, EPB41, PCCA, ARHGAP17, TOMM70, VAPA, ATG3, OCIAD1, SLC38A2, CBL, DHRS7, RPS19, HSP90AB1, RPL27A, DYNC1H1, SPEN, ABCF3, GULP1, DSP, DENND4C, RIF1, USP15, PRPF8, RABL6, PPFIBP1, RAPGEF6, SRP72, SAR1B, BCR, APBB1, ALDH18A1, KNOP1, CACYBP, SLIT2, EIF3B, RPS23, SYNJ1, VDAC1, CHD4, SEC61B, DBNL, VANGL2, VPS13D, HM13, TYW1, EIF4A1, H1-5, RPL26, NEK4, DYNC2I2, ZNF281, BOD1L1, CHMP2B, SNX3, DDX21, DDX27, ANKRD17, AASDHPPT, CYB5R1, WWOX, CNOT12, XPO5, YEATS2, KNL1, CTTN, ADD1, OBSL1, RPL17, RPS12, RACK1, PSMD1, RABL3, RPL37A, ANKLE2, YTHDF2, SPICE1, FKBP4, ARHGAP1, MTMR6, RPS25, TECR, NUMBL, RBM26, GFM1, TOMM22, SYNE1, CNOT1, SLC38A1, NUMB, SPAG9, FLNC, AFDN, RPS20, CDKAL1, C11orf98, BIRC6, PNPLA6, RPL38, CSDE1, RNF123, MRPL14, CBARP, TSR1, MACO1, KIF16B, AARS1, NOTCH2, PIK3C2A, PES1, RAB11FIP2, PRP4K, COPG1, SMPD4, VEZT, ARMCX3, GIGYF2, SURF6, PREB, UBIAD1, UTP20, TGM3, DVL1, CANX, HK2, XPO1, PPIB, RANBP3, CFL1, DDX54, FASN, SLC7A5, PHACTR4, PEX19, RUVBL1, PRKAR2A, HCFC1, NTPCR, CCT5, STT3B, UBE2J1, RPL28, GAPDH, NAT10, MAP4, C1orf35, STK39, JUN, COPG2, NUCLEOLIN, PGRMC2, COPB2, RPN1, MYO9A, TJP1, DNAJB6, CENPF, AFAP1, MRPS12, SNX2, DST, ACSL4, CEP170, LUC7L2, TANC2, PLA2G4A, HELLS, DAB2IP, GORASP2, AHSA1, FAM114A2, HDLBP, AUP1, PRPF40A, USP10, ALDH3A2, SLC25A11, ASCC3, RPL23A, RHOT1, PABPC1, COIL, TRIO, SLC1A3, LTN1, PTDSS1, SEC62, CXADR, MAP4K4, TAGLN2, PIKFYVE, ARHGEF11, EIF4G2, PIP5K1A, TP53I11, RAB1A, SCYL1, TEX264, RNASEL, ATP2A2, RAB11B, SLC25A3, CRK, GART, RAPH1, EPB41L5, TYK2, EHBP1, SLC3A2, OSBPL11, CDK11B, HGS, JUP, EP400, NUDT5, NBR1, LEMD3, VPS51, MXRA7, LDHB, ATP5F1C, SMC1A, MAGED2, PRDX6, ACSL3, PLS3, ASPH, RAB11FIP1, SCML2, TOX4, RIOK1, DNAJB1, NUP155, POLR2A, ASNS, VAMP7, CCDC59, ABCF1, C19orf53, STRAP, PTPN23, SH3GL1, WIPI2, SLC25A13, ACBD3, BUB1B, GNL3L, PCBP1, RAB11FIP5, PBXIP1, CRKL, FIGNL1, BSG, FERMT2, MTHFD1, IFIT5, MICU2, CDCA3, RALBP1, RHOT2, PC, CCT2, NPM1, DYNC2I1, NOP9, LARS1, PIK3C2B, HACL2, ERCC6L, CHMP5, GEMIN5, GOLGB1, RRP1, ARRB2, WDR44, ACAT1, HSPA5, TBC1D2B, PDCD5, TANGO6, DNAJC7, SSR4, RPS6, TANC1, CISD2, WAPL, RPL35, SLC26A6
Column: elife-45916-supp4.xlsx-RhoA_SN-Gene_NAME

Genes (993): TJP1, MUC19, ARHGAP23, PRDX1, PEX3, MYO9A, RABGAP1L, PEX11B, BSDC1, MIF, NOP9, LDHA, NUCLEOLIN, HSPA4, LNPEP, RPS4X, COPG2, ARMCX3, RPS7, RPS2, SLC7A5, HMOX2, RANBP2, PGRMC2, STX18, H1-0, TOX4, ZW10, TAOK2, AGTPBP1, CUL4B, AAMDC, AGAP1, PKN2, PPIG, CEP350, RAB3GAP1, RPS18, ACAT1, UPF2, AAK1, TUBA1B, EIF2B5, LUC7L2, RAPGEF2, CRK, TDRKH, ANXA2, STAT3, BRAF, PES1, NAP1L4, TFRC, RANBP3, DIAPH3, RABL6, UACA, ZMYM1, SLC25A3, RHEB, PHF6, GPAM, SLC25A6, C2CD5, TP53BP2, SLC12A2, USP9X, LRRC59, FKBP4, EIF3A, RPL27, ITGB6, ANO10, FASN, CRKL, NUMA1, ALDH1L2, GORASP2, RPL22, GGA3, LRPPRC, IFIT5, SMCR8, PRKDC, PARP1, KIF1C, LBR, CIP2A, RAP1GDS1, IQGAP1, FHL1, USP10, ALDH18A1, ETFA, SEMA4C, DDX27, OSBPL3, PAPOLA, NPM1, MTR, SLITRK5, RBM26, SEC61B, GPRASP2, KPNA2, VAPB, DBNL, RPN1, DCD, POLR2A, WIPI2, MTHFD1, HNRNPH1, ESYT1, ABCF2, ANKS1A, MICAL3, ERCC4, HK1, SSRP1, VAPA, ADAMTS1, RPS19, RAF1, TRIM28, EIF2AK3, RPS8, PLS1, MTDH, ALDOA, RPL19, RRP1, SRPRA, RPS14, ABCD3, CEP192, PIP5K1A, PYGL, ACSL4, MTARC2, SLC25A5, SDAD1, CTTN, CCT8, SMG7, RAPGEF6, ATG2B, PDCD5, RAB11FIP2, SLC6A15, RAB7A, RAB5A, ATXN2L, DLG1, RPS3, CCT6A, RANBP1, TSC2, YWHAE, GRK2, CDK11B, EIF5A, PDLIM7, MRTFB, SCYL2, HK2, MDH2, RPS21, JAK1, ZFYVE16, MRPS12, DNAJB1, YEATS2, DHX29, STT3B, RPL37A, BAX, EZR, ALDH3A2, MYO1E, SAP30BP, USP5, RPL13, UTRN, NOP56, MAP7D3, LRRC57, SCFD1, ARL6IP5, DDX18, PPIA, SPEN, SYAP1, RDX, RPS10, ZNF281, HAUS6, INPP5F, MARK2, KPNB1, RPL27A, STK38, PLD6, FNDC3A, MAP4, ZNF598, WDR11, ANK3, UBE2M, HSPH1, LRBA, RASAL2, NTPCR, EMD, GOLGA4, FANCI, YTHDF2, NECTIN2, TEX264, SEC22B, HSPA1B, SAR1B, TANGO6, REPS1, USP14, FANCD2, ARF1, CDK5RAP3, CYP51A1, AP3S1, CNN3, IGF2R, MAP4K4, OCIAD1, NIBAN2, DAXX, TRIP11, OGA, RHOA, SLC39A10, VMA12, SLC1A5, BBX, GTPBP4, SRCAP, CNOT12, BCL2L13, VAMP7, TBL2, MYH9, SEPTIN7, SYNE1, METTL13, ZC3HAV1, TBC1D10B, MARCKS, FAM135A, OSBPL8, RAN, OCRL, KDM5A, PALD1, HSPA4L, VKORC1L1, RPS27, GOLGA2, PCCA, ARPIN, AVL9, MAGED2, PPFIBP1, CPD, LYZ, CENPF, PIK3C2A, SF1, CYB5B, RAB1A, VCPIP1, IPO5, CKAP5, HUWE1, AP3D1, RAI14, RPS16, RPL35, UBE4A, SNRNP200, NDRG1, SLC26A6, FERMT2, RNASEL, RPL34, RABGAP1, SPICE1, CKB, ZC3H11A, BUB1B, LDHB, PRAF2, MRE11, RPL21, VCP, S100A8, SPTAN1, OLA1, RPS20, NPEPPS, TOMM20, HNRNPD, EPB41L5, VCL, MIA3, RPS15A, RPS17, RPL6, GOLGA3, KIF14, SND1, EIF4G1, PRXL2A, TUT4, PEX14, PCNP, PIK3C2B, SMC2, RAPH1, PKM, ESYT2, PIK3R2, CLCC1, RRBP1, LYPLA2, DDX24, HLCS, EPB41L3, NME2, MRPL14, KIF5B, PAM16, SEC24A, SNX9, SLC12A7, MTX3, TPR, RBSN, ARHGAP1, TXNL1, GSTP1, IARS1, CCDC43, CEPT1, TACC1, VANGL1, H2AC14, RPL32, EPRS1, COPB1, YKT6, MAVS, H1-4, NUP153, ITGB1, MYBBP1A, SPAG9, PPIB, DDX3X, SLC7A1, TIMMDC1, PICALM, CYB5A, MCM4, SLC3A2, APBB1, GGT7, SH3D19, RPS9, DYNC2I1, GART, ATP5F1C, DDHD2, CC2D1A, BOP1, RALGAPA1, PPP6R3, RACK1, DHX9, GNL3, PSEN1, CEP104, AGAP3, CEP170, IPO7, H1-10, DNAJC16, CACYBP, EPHA2, MON2, NAT10, NDC1, DOCK7, VPS13C, SLC1A3, NCAPG2, TES, UBIAD1, SMC4, EIF4ENIF1, TMX1, CHMP7, ECPAS, NAP1L1, ANKRD11, TCOF1, RPS13, RNF213, CAD, HNRNPU, BET1, EPS15, RPS29, PGRMC1, RPL26, ERBIN, BCR, PABPC1, PDCL, RPL38, HCFC1, VAMP3, SCYL3, TBC1D15, ELOA, DLGAP5, EXOC4, TEX2, GAK, PDLIM5, TUBA1A, GAPVD1, WDR44, ZBTB1, GAB1, HELLS, ATP1A1, GCN1, ATP2B1, RAB11FIP1, WDR3, CNN2, TXN, RAB11B, TIPRL, USP15, NEK9, HELZ, STIM2, HNRNPA1, HSPA9, ACTG1, IMMT, ELP4, PAICS, RPS3A, DNM1L, PRRC2A, CYB5R1, SERBP1, LONP1, IARS2, RPL7, MAOA, TAB2, SEC24B, STEEP1, MAP1B, TMEM135, TJP2, PCBP2, TCERG1, EPS15L1, RPS6, PPP1CC, SYNE2, SMAP1, SUGT1, SNAP29, ELP1, AKAP9, IRAK1, ADD3, IRS4, PRDX3, NSDHL, LYAR, SRP9, HNRNPA2B1, CEP78, SFSWAP, TBCB, CPT1A, CKAP4, LARS1, SCAMP1, ACTN4, KNOP1, CACHD1, SEPTIN9, ANKLE2, TANC2, NAA50, RPL29, SRRM2, RAB3GAP2, GAPDH, STAT1, UBAP2L, C11orf98, SEC23IP, KIDINS220, PC, ABCC5, WWOX, WARS1, RPL14, UBA1, EIF3B, HSPA8, GPAT4, H3C1, CHML, TUFM, NAV1, DVL2, LRRC40, CALD1, RRP1B, SNAP23, NOM1, HSPE1, CHMP2B, EFL1, UNC5B, RAB11FIP5, SLC25A1, MIEF1, C1orf35, CEMIP2, CLINT1, UBXN4, CLTC, CD99, ATAD3A, ADD1, ITSN2, TYK2, NUMB, CDC42BPA, MICU2, PI4KA, FAF2, CHERP, PRPF40A, RPS23, XPO1, EIF4G3, SNX3, SRP68, RPS12, UTP20, NDUFA8, MRPL34, NUDC, OSBPL9, SGPL1, C2CD2L, RSBN1L, SNX2, FLNC, SEC62, LLGL1, FUNDC2, DSG2, USO1, HSP90AB1, TMEM109, MCM3, GIGYF2, HYOU1, GOLGB1, MCCC1, BIRC6, ERC1, PTPN1, NHLRC2, MAPRE2, AMOT, CISD1, PPFIA1, EXD2, XRN1, WDR6, COPG1, EEF2, RANGAP1, DHX15, RPL36, STIM1, TUBB, PHLDB2, NRDE2, JPH1, DSC2, NSFL1C, STX5, VPS13A, AKAP12, H4C1, XPOT, BRAP, PTDSS1, LPCAT1, RPL11, NCK1, AGFG1, ARCN1, RAB6A, PBXIP1, RPL36AL, PEX1, SLC38A1, VPS51, DHRS7, CD2AP, CCDC59, ANKRD50, RAB10, AGK, ROCK2, MIGA1, DPM1, PLS3, RAD50, CCDC47, RPL17, UFL1, CWF19L2, POR, AFG3L2, BSG, RNF123, SF3B1, SON, RPAP3, PRDX2, OSBPL11, GPRIN1, SLC6A9, ATPAF1, GEMIN5, ENO1, ATP2A2, EFHD2, SLC30A6, STIP1, CHD4, AP2B1, TMPO, ANKHD1, PRKAR2A, NRAS, PLEKHA5, HSPD1, EXOC2, TMF1, TECR, AFDN, VPS54, ACSL3, CNP, NUP155, AKAP1, MDN1, MTARC1, SCAMP3, ARFGAP1, DVL1, STBD1, PHGDH, APP, ROCK1, RPS27A, SH3GL1, PDZD8, RPS27L, RALB, MTHFD1L, SLC6A8, LARP4, SLC16A1, TMEM87A, ST13, ATP5F1A, PTPN13, PLCH1, CENPE, DSP, CTPS1, RPL23A, PASK, DVL3, PRPF8, PRRC2C, ARFGAP3, MICU1, MAGED1, RABL3, NUDT5, RPL24, CSDE1, BTAF1, ASNS, PCBP1, TIMM50, BCAP31, ARHGAP21, CRYBG3, HM13, UBAP2, SNRPE, FMNL3, PLA2G4A, KIAA0319L, PREB, MTMR6, FAM114A2, MTFR1, THOC2, CNNM3, CCT2, STMN2, KTN1, FHOD1, STMN1, DHCR7, DDX54, TANC1, ZNF318, RAB21, RBM25, CANX, HNRNPK, LETM1, TBC1D4, DIS3, ZYX, WDR77, ARMC10, HSPA5, CBL, SLC19A1, IQSEC1, PDLIM1, CHD2, TOM1, RPS11, SPART, ALMS1, USP30, CDKAL1, CNOT1, GNL3L, RPL23, SSR1, TTF1, TAGLN2, DENND4C, CCDC88A, CSE1L, UBE2J1, PHB2, CLGN, SRPRB, FAU, CORO1B, SCAF1, MTFR2, ACBD3, NOTCH2, PNPLA6, PHF8, TOP1, RPL31, LTN1, IFNGR1, NUDCD3, EIF4A1, FLNA, MYO9B, KNL1, LIN54, MACO1, USP7, CFL1, AP3B1, FAM91A1, TSC1, RAB29, SNX1, SLC30A1, TUBB4B, WDR41, COXFA4, ATP5F1B, COPA, EEF1G, SSBP1, UNC13B, XPO5, RPL26L1, ARGLU1, SCYL1, EIF5, SLC38A2, GPAT3, YTHDC2, UNC45A, CIAPIN1, CHMP5, ESF1, SPTBN1, SLK, RPS25, HBS1L, HSPA6, SGO2, PRP4K, MACF1, LSG1, PTPN23, HACL2, MFF, GOLGA5, HDLBP, LRRFIP1, DST, CTNND1, SLC33A1, SNX4, PHACTR4, ANKRD17, ECD, ABCF1, EIF4B, EPB41L2, MSH6, RUVBL1, LAS1L, RPL15, LARP1, AHNAK, UBE2O, SEC63, MCAM, ABCF3, EIF5B, SLC5A3, LARP4B, CA2, CPSF3, HGS, GPATCH4, CXADR, GDAP1, SAR1A, RPS24, HSP90B1, NONO, RPL28, NOP58, PRPF6, SYNJ1, RPL18, NCAPD3, PPP1R12A, FTSJ3, RPS5, ARFIP2, MYCBP2, RTN4, DGKE, DIAPH2, ARFIP1, RPL10, PFN1, WFS1, GARRE1, CCT4, DNAJC7, RPL36A, PSMD1, GTF2H1, SEC16A, EXOC3, TBR1, UPF1, AASDHPPT, NOC2L, RIOK1, CROCC, GNL2, DYNC1H1, TCP1, C17orf75, AHSA1, FKBP8, TLN1, ERCC6L, PRSS3, ACLY, RPL12, STK39, CAMLG, AKAP17A, SEC61A1, SPCS2, TTK, TMCO1, PLXNA1, RHOT2, RAP2C, CHD8, MCL1, PSMD4, TTC28, ARL1, RPS26, FLNB, HACD3, BCAS3, CISD2, TP53I11, AHNAK2, NF1, DDRGK1, MED1, RRP12, PLEKHA1, SLC4A7, SMARCA4, STAU1, GCC2, TOMM70, PEX13, XIAP, MYO6, USP32, VPS13D, AUP1, SMPD4, LMAN1, LEMD3, SCRIB, ASPM, NISCH, ASCC3, TOR1AIP1, SMC1A, MARCKSL1, EIF4H, SURF6, EMSY, VPS13B, PDXDC1, NME1, POLD1, EHBP1, DNAJB6, HSP90AA1, MXRA7, BAG3, SRRM1, NOC3L, ATP5MF, EIF4G2, EPB41, VBP1, SNAP47, ARL3, BNIP3, OSBPL6, ARF4, PRKCH
Column: elife-45916-supp4.xlsx-NRas_GD-Gene_NAME

Genes (931): PRKCD, SSR1, TANC1, UTP20, COXFA4, CYP51A1, PGRMC1, WWOX, BBX, SH3PXD2B, TARS2, RPL35, AP3D1, SMAP1, EPB41L3, PPIB, SLC19A1, CTPS1, DOCK7, C11orf98, PALD1, RPS29, RSBN1L, TMEM135, SLC1A3, PTDSS1, TMX1, MYO10, DBNL, YKT6, RPL34, TBC1D4, HSPA4L, MXRA7, RPS5, NME2, UACA, VPS13C, RAP1GDS1, PC, SEC23IP, GOLGA3, YEATS2, JPH1, NUCLEOLIN, TRIP11, EFHD2, DYNC2I1, SMC1A, USP32, MIA3, MICAL3, CIP2A, SERBP1, HAUS6, STMN1, DPM1, RAN, EIF5A, VDAC2, LONP1, DENND4C, HGS, TP53BP2, GTPBP4, DHRS7, ZC3H7A, EPRS1, AFG3L2, GTF3C1, AGAP3, ARL6IP5, CCDC47, GPRIN1, RAB1A, USP7, DVL1, PEX1, TFRC, ASPM, MAVS, IPO7, OSBPL6, IFIT5, SLC25A6, EMSY, TAB2, GGA3, SCAMP1, WDR41, SCAF1, NCAPG2, LLGL1, TTC28, PSEN1, HK1, ANKRD26, RIOK1, RPL27A, FHOD1, PPP1R12A, VAPA, HSPA8, RAI14, HBS1L, IGF2R, MRPL14, SSRP1, TOMM22, UNC45A, MACF1, CHMP7, FKBP8, COPG1, HDLBP, DCD, CHML, SH3RF1, ARL3, WNK1, PEX11B, OSBPL11, NRAS, SLC7A5, DST, ARF1, ATP5F1B, SEC61B, LDHB, NAA50, ETFA, PFN1, RUVBL1, FHL1, H1-10, TUBB, PHF6, ESYT1, SNAP47, WDR3, RPL11, TOMM20, EIF4G1, SLC12A2, SRRM1, AKAP17A, GPAT3, GAB1, CEP78, RABL3, RPN1, ADD3, FLNA, ZMYM1, CISD2, RPS9, TCOF1, RAB29, HNRNPK, SEC61A1, SLC5A3, PDCL, EPS15L1, OSBPL3, GNL2, PCNP, AAK1, RPS23, GOLGB1, ELAC2, TBR1, MAOA, MDN1, KPNB1, SNAP23, ATPAF1, CNN2, EEFSEC, MTDH, FAF2, TOMM70, PCCA, UBE2M, XRN1, MAGED1, MARCKSL1, FAM171B, SLC16A1, BAG3, SH3D19, RAB11FIP2, DHCR7, COPA, NME1, BCR, GDAP1, USP15, ACBD3, THOC2, DNAJC7, EIF5, RDX, SRRM2, KPNA2, BPNT1, VPS54, SEC24A, RPL26L1, RPS26, RAPH1, VAPB, ATG2B, AGFG1, GTF2I, SMARCA4, SND1, ESF1, CCDC59, LEMD3, CNP, RAD50, DDX54, TUFM, IRS4, LETM1, EGFR, EIF4B, RBSN, ARHGAP17, EIF4G2, MARCKS, CRYBG3, OCRL, EIF4H, PRPF8, CYB5B, ACTG1, HSP90AB1, EPHA3, RPL36, HNRNPA1, ANKRD11, TAGLN2, NCK1, CTNND1, NOC3L, STIP1, CXADR, GGT7, RACK1, ARMCX3, RASAL2, CBL, SCYL2, ARL1, NASP, UBXN4, SNRPE, NF1, SGO2, LRTM3, RPS12, POLR2A, CACYBP, ERCC4, RPL21, NUDC, NSDHL, ELP4, GPRASP2, CHERP, BSG, FLNB, KNOP1, IMMT, FAU, PKN2, VCP, TP53I11, CDK12, RAB3D, SLC39A10, LSG1, TMEM131L, AARS1, HSPA6, POR, DNAJB6, PLA2G4A, UPF1, RHEB, CEP192, RPL17, ATP2A2, RPL6, LRRC40, MYH9, EXOC3, SLU7, FAM114A2, SLC12A7, MAP1B, TBC1D5, AMOT, DDX24, CACHD1, SFSWAP, ARHGAP23, LTN1, MTMR6, LNPEP, RAP2C, BPTF, ABCF3, TUBB4B, TAOK2, HDAC5, AAMDC, ZC3H11A, RPL27, GART, MDH2, RPS3, CDK11B, DMD, MCAM, ERBIN, RPS18, HACL2, MTX2, UBA1, SYNJ1, PNPLA6, SPART, GBA2, RAB11FIP1, ERC1, MTFR1, CNOT1, RPL10, TPD52L2, C2CD5, SLITRK5, RPS11, MTARC1, RPS2, PI4KA, PDLIM1, PTK2, TDRKH, EXOC1, PARP1, RTN4, SDAD1, GCC2, SLC25A1, BRAP, RPS25, TCP1, RPS14, PRSS3, ACAT1, RAPGEF6, IRAK1, COPG2, STAT3, DENND4A, ATP2B1, PRP4K, RPL32, CCT8, SNX3, PFAS, PABPC1, MRE11, GNL3, CC2D1A, CSDE1, SCRIB, CNOT12, SEC24B, RPS6, GPAM, RPL26, RPL24, C2CD2L, RRBP1, MIF, PTPN13, CLCC1, CLINT1, DSP, SYCP1, PTPN1, ARFGAP3, FLNC, TGM3, ARGLU1, CISD1, ARFIP2, RAB3GAP2, U2SURP, AHSA1, CCT4, TEX2, PAICS, CHD4, RPS15A, OLA1, TTC3, ATAD1, GAK, NUMA1, COPB1, UBAP2, PLEKHG4, CORO7, TUBA1A, PDLIM4, LBR, ACBD5, CD2AP, RAB11B, CASP14, TMEM87A, PEX14, SON, IARS1, ABCF1, DDX52, EIF5B, LIMD1, H1-0, SNX9, LRRFIP1, PRKD3, INPP5F, HACD3, LAS1L, KIAA0319L, TSC1, MSH6, NOP56, CALD1, SLC4A7, PEX13, TMEM109, ARFGAP1, CCDC43, EMD, TMPO, CRK, ARRB2, CAMLG, PPFIA1, VPS13A, RBM25, SAR1B, RPL36AL, RPL22, TANC2, PIK3C2B, GOLGA2, SMC4, CDC42BPA, RNASEL, POLA1, ITGB1, OGT, ARPIN, AHNAK2, MYCBP2, RPL23, PREB, VCL, NOTCH2, TACC1, ARL6IP4, ACSL3, MTARC2, RPS13, CDC37, ANO10, DPYSL4, AASDHPPT, PEAK1, RPL19, NRDE2, UFL1, RALGAPA1, TTC1, CTTN, PRPF40A, EEF2, DLGAP5, ERCC6L, CDK5RAP3, MIGA1, GPATCH8, VBP1, TOP1, ABCF2, MRTFB, VPS13B, HSPA5, FASN, BCAP31, AHNAK, MCL1, DDX3X, HNRNPU, HCFC1, AURKAIP1, MIEF1, CDV3, WASHC2A, RPL37A, RPL8, BSDC1, ATP5F1A, ANKLE2, WARS1, RAB7A, ASCC3, MICU1, PRKDC, AKAP1, NUMB, KNL1, RABL6, KIF1C, SEC16A, R3HDM1, CPT1A, SCFD1, RANBP2, UBE4A, VPS13D, METTL13, TTF1, CYB5R1, RPS24, SLC30A6, NCAPD3, SF3B1, TOR1AIP1, UBE2J1, EXOC4, EHBP1, BIRC6, FANCD2, DDRGK1, EIF4A1, GRK2, SLC6A9, MTFR2, PYGL, ANKHD1, SURF6, TNRC6B, PRPF6, SLC25A5, MTX3, MYO6, PHGDH, EIF3B, GAPDH, SYNE2, TBC1D2B, MCM3, FUNDC2, PRRC2A, FMNL3, RPL36A, XPO5, BOP1, SLC6A8, SLC1A5, PICALM, EPB41, TTK, ATAD3A, UBAP2L, TLN1, RPL13, IPO5, RPS19, GTF2H1, PEX3, WDR6, APBB1, MYO9B, RPS3A, LRPPRC, GOLGA5, NUP214, NAT10, NOM1, REPS1, EPHA2, RRP12, NAP1L1, VEZT, LRRC57, SLC30A1, NECTIN2, OCIAD1, RANBP1, DAXX, PPFIBP1, SMPD4, RABGAP1, EXOC2, SOS1, EXD2, BET1, AGTPBP1, BUB1B, ANKS1A, USP30, VAMP3, RPL28, ATXN2L, LARS1, EPB41L2, CEPT1, EIF3A, PPIG, PPP6R3, WDR44, CHD8, OSBPL8, NOC2L, HSPA9, AHCTF1, ATP1A1, MRPS12, HMOX2, VPS51, WIPI2, RPL29, NUMBL, H2AC14, NPM1, MTR, AIFM1, AP3S1, HM13, TOX4, SEC62, SUGT1, PDCD5, CCT2, RRP1, KTN1, PLS1, ESYT2, FTSJ3, ALDH3A2, MFF, UNC5B, TANGO6, POLR2B, CPSF3, PCBP1, CHMP2B, DLG1, IARS2, RANBP3, CKAP5, ITGB6, NDUFA8, PCBP2, CDKAL1, SRCAP, PIK3C2A, DAB2IP, ABCD3, CKAP4, C17orf75, STK39, NUP153, ACACA, ATP5F1C, HSPA4, SLC26A6, PSMD4, TUBA1B, MTHFD1, LARP4, CRKL, NAP1L4, UTRN, CWF19L2, ROCK2, SLK, MTMR1, SYAP1, USP10, ALMS1, DOCK1, HSPH1, TMF1, CANX, BNIP3, PRDX1, TECR, KIF5B, RPS27L, PEX19, NDUFAF2, ZC3HAV1, STAT1, TBC1D10B, VCPIP1, KDM5A, STMN2, CCDC88A, CHD2, NDC1, ACACB, DNM1L, RAPGEF2, MAGED2, ZBTB1, MCCC1, PPIA, NOP58, C1orf35, PHLDB2, CIAPIN1, EIF4ENIF1, KIF14, SLC33A1, SAP30BP, LARP1, MAP7D3, HSPA1B, H3C1, GEMIN5, AFDN, PAK4, DNAJB1, TPR, RHOT2, SPICE1, SCYL1, TSC2, ROCK1, ARHGAP1, FNDC3A, VANGL2, IQSEC1, GORASP2, NEK9, ABCC5, PLD6, HELZ, SGPL1, STX5, SNX1, TIPRL, DIAPH3, EIF2AK3, ADD1, GOLGA4, HNRNPD, LPCAT1, RPL38, N4BP1, SRP72, SF1, SLC6A15, AGAP1, SPAG5, PDLIM5, MYBBP1A, HLCS, SLC3A2, HELLS, RPS16, RAB3GAP1, DVL3, MYO1E, NUDCD3, LYPLA2, NISCH, GAPVD1, ECD, RAB11FIP5, CHP1, CORO1B, PCNT, CNN3, GNL3L, KIF16B, LYAR, TCERG1, PLEKHA5, AVL9, RPS4X, ANK3, ZNF598, SLC25A3, SMCR8, PES1, DSG2, BCAS3, TIMMDC1, DSC2, SLC38A1, MRPL34, FRG1, SYNE1, STEEP1, DHX15, SEC63, ARMC10, MTHFD1L, CLTC, JMJD1C, LIN54, RPS27A, RRP1B, RARS1, CLUH, GPATCH4, CPD, HSP90AA1, UBIAD1, RPL23A, CPNE8, TYK2, ELOA, CENPE, RBM26, DIAPH2, PLS3, GIGYF2, DDX27, SRPRB, MYO5A, RAB10, RPS8, PPP1CC, AKAP9, SRPRA, PDZD8, PRKAR2A, ACSL4, H1-4, RAB6A, TBC1D15, ANKRD50, TXNL1, EPS15, SNAP29, PHF8, PDXDC1, XPO1, HK2, FAM91A1, DHX29, DIAPH1, SBF1, ST13, HEATR3, SLC38A2, ZFYVE16, SEMA4C, GCN1, PTPN23, MACO1, RPS27, RPS20, PGRMC2, STIM1, CAD, RNF123, ARHGEF40, LRBA, EIF4G3, RPAP3, VKORC1L1, CEP170, HSPD1, AKAP12, CBARP, PRKCH, RANGAP1, PHACTR4, NUP88, SPEN, XPOT, POLD1, MYO9A, SRP68, SEPTIN9, STK38, RPL18, JAK1, PRRC2C, GPAT4, ZNF281, ENO1, SMG7, FANCI, MED1, BCL2L13, HSPE1, FERMT2, OSBPL9, NUP155, ANXA2, DDX18, BAX, MAP4K4, CCT6A, ANKRD17, PKM, PLCH1, MAP4, EPB41L5, SNX2, EZR, ZYX, TMEM33, DVL2, SPAG9, H4C1, LRRC59
Column: elife-45916-supp4.xlsx-NRas_TN-Gene_NAME

Paper: PMC6639074 (part 6 of 7)
